Source: Rummagene, which extracts columns of genes from supplementary tables. Genes are given as human symbols even where the study used another organism, and not in the table's order.

Genes (7): DPEP3 AXL CSF2RA MUC16 PTK7 TACSTD2 ERBB2
Column: ijpr-24-1-165383.nxml-Table_1-Targets

Paper: PMC12673879
